Paper: PMC10333368 (part 3 of 3)
Source: Rummagene, which extracts columns of genes from supplementary tables. Genes are given as human symbols even where the study used another organism, and not in the table's order.

Column: 41467_2023_39684_MOESM5_ESM.xlsx-Supplementary_Fig_7-Unnamed_1
Caption: Supplementary Data 3
Genes (1026): AARS1, ABCA7, ABCA8, ABCB5, ABCE1, ABLIM1, ACADVL, ACAT1, ACOT7, ACTA2, ACTBL2, ACTG1, ACTG2, ADAM12, ADAM23, ADAMTS12, ADAMTS2, ADAMTS5, ADCY7, ADD3, ADGRA2, ADGRB2, ADGRF5, ADGRG1, ADGRG6, ADGRL3, ADIPOR1, ADM2, ADRB2, AGTPBP1, AHR, AIFM2, AK2, AK5, AKAP12, AKT1S1, ALDH1L2, AMD1, AMIGO2, AMOT, ANGPT1, ANKLE1, ANKRD1, ANLN, ANOS1, ANPEP, ANXA2, ANXA3, AOX1, AP1S2, APCDD1L, APOE, APP, ARFGAP1, ARHGAP23, ARHGDIB, ARHGEF17, ARHGEF2, ARHGEF40, ARL2, ARL4D, ARL6IP6, ARPC5, ARPP19, ARRDC4, ARSB, ASAP3, ASPH, ASS1, ATAD2, ATP13A3, ATP1B1, ATP1B3, ATP2B1, ATP2B4, AURKA, AZIN2, B3GNT2, B4GALNT1, B4GALNT4, BAHCC1, BAIAP2, BCAR3, BCAT1, BCL7C, BDKRB2, BEST1, BGN, BHLHE41, BICC1, BIRC3, BMAL2, BMERB1, BMP1, BNC2, BRIP1, BTBD2, BTN3A2, BUB1, BUB3, C1QTNF1, C1R, C1S, C2CD2, C2CD2L, C6orf141, CA12, CA9, CACNA1C, CACNA2D4, CADM2, CALCOCO1, CALD1, CALM1, CALU, CAMK2N1, CAPG, CAPNS1, CAVIN1, CBX2, CCDC190, CCDC50, CCDC71L, CCDC74A, CCDC81, CCDC86, CCDC92, CCL2, CCN1, CCN2, CCN4, CCNB3, CCND1, CCNJL, CCSAP, CCT3, CCT4, CCT5, CCT6A, CCT7, CD151, CD163L1, CD24, CD248, CD274, CD2AP, CD46, CD53, CD59, CD63, CD82, CD9, CDC20, CDC42EP5, CDC50A, CDC6, CDCA3, CDCA7, CDCP1, CDH11, CDH12, CDH13, CDH19, CDH2, CDK2, CDKN1B, CDKN2B, CDT1, CEBPB, CEMIP2, CEP295, CEP55, CEP78, CERCAM, CES1, CFH, CHAC2, CHN1, CHORDC1, CHPF, CHPF2, CHPT1, CHTF18, CKAP2, CKAP4, CLEC11A, CLMP, CMKLR1, CMSS1, CMTM6, CMTM7, CNKSR2, CNOT12, CNTN1, CNTNAP1, COL16A1, COL18A1, COL1A1, COL1A2, COL4A1, COL4A4, COL4A5, COL4A6, COL5A1, COL6A1, COL6A2, COL6A3, COL8A1, CORO2B, COX17, COX7A1, CPA4, CPE, CPED1, CPPED1, CPQ, CPT1A, CREB3L1, CREG1, CRIM1, CRIP2, CRISPLD2, CROCC, CRTC3, CRY1, CRYZ, CSAG1, CSNK1A1, CSRP1, CST3, CTAG2, CTIF, CTSB, CTSC, CTXN1, CXCL8, CXXC5, CYBRD1, CYP1B1, CYP2E1, CYRIB, DAAM1, DACT3, DCK, DCN, DCT, DDAH2, DDIT4, DDR2, DEGS2, DENND2A, DEPDC1, DGKD, DHFR, DIAPH3, DKK1, DNAH11, DNAJA1, DNM1, DNPEP, DOCK10, DOCK6, DSC3, DSE, DSG2, DSP, DUSP5, DUT, DUXA, E2F1, E2F8, ECM2, ECT2, EDIL3, EEF1A1, EEF2, EFEMP2, EFNB1, EGR1, EGR3, EHD2, EHD4, EIF2S3, EIF3L, EIF4A2, EIF4B, ELAVL2, ELN, EMILIN1, EMILIN2, EMP2, ENAM, ENC1, ENDOD1, ENO2, ENOSF1, ENPP2, ENTPD1, EPAS1, EPB41L2, EPB41L3, EPHA3, EPS8L2, ERAP2, EREG, ERLIN2, ERRFI1, ETS2, EVA1B, EVL, EYA4, F3, FABP3, FAM111A, FAM111B, FAM13B, FAM13C, FAM167A, FAM234A, FANCI, FARSB, FAT3, FAT4, FBLN2, FCHO1, FDPS, FGF1, FGF14, FGFR1, FHL1, FIBIN, FILIP1L, FKBP10, FLI1, FLRT2, FMN1, FMN2, FMNL1, FMO3, FMR1NB, FN1, FOSL1, FOSL2, FRMD6, FSCN1, FSIP1, FSTL3, FTH1, FURIN, FUT8, FYB1, FYN, FZD2, FZD5, FZD7, FZD8, G6PD, GAB2, GABARAPL1, GADD45A, GALC, GALNT2, GALNT5, GALNT6, GALNTL6, GAPVD1, GASK1B, GATA3, GBE1, GFOD1, GFPT2, GINS2, GLG1, GLI2, GLIPR2, GLT8D2, GNG11, GOLGB1, GPAM, GPAT3, GPC6, GPI, GPR107, GPR68, GPSM1, GPSM3, GPX3, GREM1, GRIK2, GSR, GTPBP2, H1-0, H2AC25, H6PD, HAGH, HAVCR1, HBEGF, HCLS1, HDLBP, HECW1, HGSNAT, HHIP, HIC1, HIF1A, HLA-B, HLA-C, HLTF, HLX, HMCN1, HMGCS1, HMMR, HNMT, HOMER3, HOXC4, HOXC8, HPS5, HS3ST3A1, HSD17B6, HSPA4L, HSPA5, HSPB6, HSPD1, HSPG2, HSPH1, HTATIP2, IAH1, ICAM1, ICAM5, ICMT, ID3, IER5L, IFITM1, IFITM2, IGF1R, IGFBP4, IGFBP5, IGFBP6, IL18, IL1B, IL21R, IL27RA, IL31RA, IL32, IL7R, INHBA, INSYN2B, IRF1, IRF2BP2, IRF2BPL, ISLR, ISLR2, ITGA1, ITGA3, ITGA6, ITGA7, ITGB3, ITGBL1, ITM2B, JDP2, JPH2, JUN, JUND, KANK2, KCNC4, KCNG1, KCNH1, KCNK2, KCNMA1, KCNQ5, KCNS1, KCTD1, KCTD12, KCTD9, KDELR3, KDM5B, KIF23, KIF26B, KIF5B, KIFC3, KIRREL3, KISS1, KLF13, KPNA2, KRT80, KRT81, KRT83, KRT86, KRTAP1-5, LAMA2, LAMA4, LAMA5, LAMB1, LAMB2, LAMB3, LAMC1, LAPTM4A, LARP4, LARP6, LBH, LCORL, LCP1, LDAF1, LDB2, LDHA, LDLRAD2, LEPR, LETM2, LFNG, LIMCH1, LIN7A, LIPG, LITAF, LMO7, LONP1, LOXL2, LOXL4, LPAR1, LPIN2, LPXN, LRBA, LRFN5, LRMDA, LRP1, LRP10, LRRC15, LRRC20, LRRC38, LRRTM3, LSM2, LTBP1, LTBP2, LTBP3, LTBP4, LTO1, LUM, LY6K, LYAR, LZTS1, LZTS2, MACIR, MAGEA10, MAGEA12, MAGEA3, MAGEC1, MAGEC2, MAGEE1, MAN1A1, MAOA, MAP1A, MAP4K2, MARCKS, MASTL, MAT1A, MAT2A, MBNL1, MCM2, MCM3, MCM5, MCM6, MCM7, MCRIP1, MCUB, ME2, MECOM, MEGF6, MEGF9, MEIS3, MEOX1, MEST, METRN, METTL9, MFAP2, MFAP4, MFGE8, MGAM, MGAT1, MGLL, MICALL2, MID1IP1, MITF, MKNK2, MKX, MLLT11, MMP17, MMP19, MMP2, MNMIP1, MOXD1, MPP7, MRAS, MRC2, MRPS18B, MSN, MSR1, MTAP, MVP, MXD4, MXRA8, MYC, MYEF2, MYEOV, MYO18B, MYO1C, MYO7B, MYOCD, MZT1, NAB1, NAB2, NAE1, NALF1, NARS1, NASP, NAV3, NBL1, NCAPG2, NCF2, NCSTN, NDRG1, NDST1, NEDD4L, NEFL, NES, NET1, NFATC4, NFIB, NIBAN2, NID2, NIFK, NIPA1, NIPAL2, NKD2, NLRC5, NLRP2, NME4, NMNAT2, NMRAL1, NOTCH3, NPDC1, NPR2, NPW, NQO1, NR2F1, NR2F2, NREP, NRIP1, NT5DC2, NTN4, NUP210, NUP93, NUPR1, NXPH4, NXT2, OLFML3, OPHN1, OPLAH, OR2T8, OR2W3, ORMDL2, OSR2, P3H1, P3H3, P4HA2, P4HB, PA2G4, PABPC1, PAGE1, PAICS, PAMR1, PAQR4, PAWR, PBK, PBX1, PBXIP1, PCBD1, PCBP4, PCDH10, PCDHB6, PCDHB7, PCDHGA12, PCOLCE, PCOLCE2, PCSK9, PDE5A, PDGFB, PDGFRA, PDLIM4, PDLIM5, PDP1, PDPN, PDZRN3, PEAK1, PEG10, PER2, PER3, PHB1, PHIP, PHLDA1, PIR, PKD1, PKD2, PKMYT1, PKNOX2, PKP4, PLAT, PLCB4, PLD3, PLK2, PLOD2, PLP2, PLPPR2, PLXNA3, PLXNB2, PMEL, PML, PNMA2, PNMA5, PNPLA2, PODXL, POGLUT3, POLR2A, POLR3G, PON2, POSTN, POU2F2, PPA1, PPARD, PPIC, PPIL1, PPP1R9B, PPP4R1, PPT1, PRDX2, PRDX3, PRDX5, PRICKLE1, PRIM1, PRKAA2, PRKAG2, PRNP, PRPS1, PRR15, PRSS23, PSAP, PSAT1, PSD4, PSG5, PTEN, PTGES3, PTGFRN, PTK7, PTPN13, PTPRE, PTTG1, PUDP, PURA, PVR, PXDN, PXK, PXMP4, QPCT, RAB30, RAI14, RANBP1, RAP1GAP2, RAPGEF1, RARG, RARRES2, RASSF3, RASSF7, RBP1, RCN3, RDX, RECK, RELCH, RFLNB, RGL1, RGMB, RGS4, RHBDD1, RHBDF1, RHOB, RHOT2, RIMS2, RNF112, RNF128, RNF145, RNF157, RNF17, RNF187, RNF41, RNGTT, RNH1, ROBO1, ROCK1, ROR2, RPL10, RPL10L, RPL13A, RPS2, RPS6KA2, RRAS2, RRM2, RTL8C, RTN1, RYR2, S100A10, S1PR3, SAMD9L, SATB1, SCN8A, SCN9A, SCRN1, SDC2, SDC4, SDHB, SEC14L1, SEC14L2, SEH1L, SELENOS, SEMA3A, SEMA3B, SEMA3D, SEMA3E, SEMA5A, SEMA7A, SERPINB2, SERPINB7, SERPINE2, SERPINH1, SERTAD4, SESN2, SEZ6L2, SFXN1, SGCZ, SGK1, SGO1, SH2D4A, SH3BGRL2, SH3BP4, SH3PXD2A, SH3RF2, SHC1, SHCBP1, SHROOM2, SIGLEC15, SIRPA, SLC16A2, SLC16A4, SLC1A4, SLC20A2, SLC24A5, SLC27A1, SLC35A2, SLC38A10, SLC39A14, SLC39A8, SLC3A2, SLC46A3, SLC4A4, SLC66A2, SLC6A8, SLC6A9, SLC7A5, SLC8A1, SLFN5, SLIT2, SLIT3, SMAD7, SMARCA2, SMARCD3, SMIM14, SMOX, SNAPC1, SNCA, SND1, SNTB1, SNX22, SOCS1, SOCS5, SOD1, SORT1, SOX4, SPANXB1, SPARC, SPG21, SPON2, SREBF1, SRPK1, SSB, SSR2, SSX1, ST3GAL2, ST3GAL5, ST6GAL2, ST8SIA4, STK26, STK31, STK39, STMN1, STMN3, STRA6, STX1B, SUGCT, SULF1, SUSD1, SYCE1, SYNE1, SYNPO, SYNPO2, TACC3, TAF10, TAPBP, TBC1D4, TBKBP1, TBX2, TBX3, TCEA1, TCERG1, TCF25, TCF3, TCF7, TDRKH, TEF, TENM3, TENM4, TERT, TFEB, TGFA, TGFB2, TGFBI, THBS1, THBS2, THRB, THY1, TIE1, TIMP3, TKT, TLE1, TM4SF1, TMED5, TMEM106B, TMEM106C, TMEM119, TMEM123, TMEM132A, TMEM178B, TMEM245, TMSB4X, TMTC4, TNFAIP6, TNFRSF10D, TNFRSF19, TNFRSF9, TNIP1, TNNT1, TNS1, TNS3, TOX2, TPBG, TPD52, TPM1, TPM3, TRAM1, TRIM36, TRIM58, TRIOBP, TRIP13, TROAP, TSC2, TSHZ1, TSPAN2, TSPAN9, TSPYL4, TTC3, TTYH3, TUBA4A, TUBB4B, TWSG1, TXNIP, TYMS, UBE2S, UBE2T, UGDH, UNC5B, UNC5C, UTP14A, UTRN, VASN, VAT1, VDR, VEGFA, VEGFC, VIM, VPS39, VSIR, VSTM1, WARS1, WDR45, WDR81, WFS1, WNT5A, WTIP, WWTR1, XAF1, YPEL5, ZACN, ZDHHC12, ZFP36L1, ZFP36L2, ZMIZ1, ZNF28, ZNF281, ZNF354C, ZNF367, ZNF395, ZNF469, ZNF503, ZNF555, ZNF558, ZNF568, ZNF569, ZNF570, ZNF793, ZNF879, ZNF880, ZPR1
